Source: Rummagene, which extracts columns of genes from supplementary tables. Genes are given as human symbols even where the study used another organism, and not in the table's order.

Genes (12): EXOSC10, EXOSC3, C1D, EXOSC7, EXOSC4, EXOSC1, DIS3, EXOSC8, EXOSC2, EXOSC9, EXOSC6, EXOSC5
Column: v1.xml-Table_1-Human

Paper: PMC6764878
